Source: Rummagene, which extracts columns of genes from supplementary tables. Genes are given as human symbols even where the study used another organism, and not in the table's order.

Genes (7): ACTB PKLR ABCA1 TRAK2 FASN ABCG1 SREBF1
Column: mmr-22-03-2174.nxml--Gene_name
Caption: 2−ΔΔCq method (24) and normalized to the internal gene β-actin, primers are listed in **Table I**  Primer sequences for PCRChREBPaACCFASNTGF-βCollagen IVACTBChREBPLXRαSREBP1TRAK2ABCA1ABCG1PKLR

Paper: PMC7411376
